Paper: PMC11445341
Source: Rummagene, which extracts columns of genes from supplementary tables. Genes are given as human symbols even where the study used another organism, and not in the table's order.

Column: 12020_2024_Article_3916.nxml-Table_4-Unnamed_0; 12020_2024_Article_3916.nxml-Table_6-Unnamed_0; 12020_2024_Article_3916.nxml-Table_7-Unnamed_0
Genes (7): MSH2 NF1 RET SDHB SDHD TSC2 VHL
